Paper: PMC8555275
Source: Rummagene, which extracts columns of genes from supplementary tables. Genes are given as human symbols even where the study used another organism, and not in the table's order.

Column: 12263_2021_Article_700.nxml--Gene
Caption: vitamin C genetic variants are successfully identified around 11 loci on chromosome 1 (RER1), **2**  Main characteristics of 11 selected plasma vitamin C genetic variantsRER1SLC23A3SLC23A1RGS14GSTA5FADS1SNRPFCHPT1AKT1MAFBCAS3
Genes (11): MAF AKT1 RER1 CHPT1 SLC23A1 GSTA5 BCAS3 SNRPF SLC23A3 FADS1 RGS14
